Paper: PMC7940258
Source: Rummagene, which extracts columns of genes from supplementary tables. Genes are given as human symbols even where the study used another organism, and not in the table's order.

Column: mmc2.xlsx-Fig_1_D56_vs_D28_DEGs-genesymbol
Caption: results were obtained in n = 3 independent experiments. See also Figure S1 and **Table S1**  Table S1. Transcriptome analysis details, related to Figures 1 and 6
Genes (2160): MT1G, ZNF326, GREM1, HHATL, RAP1B, ATP5F1E, PTCHD4, SAMM50, TST, TSPYL1, DLX6, PNRC2, ZNF845, GSTA4, FAM13A, H2BC14, CLEC3A, LOXL4, HIVEP3, GCNT1, PLPPR4, GPR146, SMARCD3, CCDC97, HTRA3, MRAS, USH1C, IGF2BP2, HCK, PKDCC, PHKB, CAP1, TDP2, CD24, ALCAM, DHCR7, B2M, BMP6, SLC8A3, CALML4, MATN4, UCMA, STN1, SIPA1L1, PI4K2A, AK9, EVI5L, TMEM237, RCAN2, DHRS11, LARP6, SPRED1, EXT1, NPFFR2, ALPL, AQP7, PPP1R13B, GLT1D1, ARHGEF40, AP1G2, ACVRL1, PSME4, TMEM38A, FZD1, RNF213, EHBP1, ATP6V1A, PLAGL2, IL1RAPL1, CNIH3, WNK1, SLU7, SLC10A7, MUL1, LSM6, NR6A1, DCUN1D1, TAS2R3, TOR1B, SNX4, P3H2, ABCB4, SLC12A7, GLCCI1, DLX5, ZNF648, AGRN, AARS1, MS4A15, NEDD4L, PLA2G10, FIBIN, SYNDIG1, CCDC88A, SLK, SLC13A5, SLC8B1, H3C2, MAP7, CD44, ADAMTS1, F13A1, HSP90AB1, PBX2, RPL39, ATXN10, ATP6V1C1, S100A4, MMP16, SSTR2, ENPP6, CLIP4, MDM2, NOS1, RPS6KA5, RPL36A, CEP85L, SNRPE, CSTPP1, ANO10, ZNF429, EMC6, HCCS, TRPC3, EVA1A, CERCAM, SLC38A4, INKA1, SATB2, PLXNB3, SYF2, DMXL1, IFRD1, ACSS1, RAD52, FAM32A, ARSA, CFH, WASHC5, SPIN4, RASD1, LPCAT4, SMAD3, EPHX1, MLLT10, ASIC1, MT1F, PHKG2, OPCML, PYGO1, AJUBA, ULBP1, GSK3B, PGGHG, CYTH2, MFAP3L, JAK3, PDIA4, PHEX, ETS1, TMEM223, ITIH5, LATS2, THBD, HACD2, LRRC37B, ZNF394, HEG1, C1orf198, CYSTM1, CPAMD8, IPO13, MCOLN3, TOMM20, ENGASE, TMEM98, NAPEPLD, SOS1, ARHGAP33, SP100, PLBD1, MAPRE3, NPEPL1, INPP5D, CAV1, GNG2, ADRA1D, RNF144A, SEL1L, DCAF10, RHOF, FZD2, CRISPLD2, PCSK5, EMP3, CPXM1, SPDL1, NME4, ACOX1, KIZ, C21orf91, STAT1, SLC25A11, SLC38A1, FARS2, COL16A1, ABHD17B, ARHGEF6, SERPINB12, MMP2, HERC3, TMX4, SHISA2, KIF12, UBA7, CNN1, CCDC80, RBM23, CLTB, HAS2, HBEGF, CHAC1, DACT1, RAD51C, GREB1L, P3H4, KLHL5, DAAM2, TNFAIP2, SBSPON, MED12L, RBM25, HMGN3, NANOS1, AFAP1L2, IFITM5, PTCH1, TSPAN5, MET, DDX6, MAP1B, LRTOMT, JAM2, SMIM11, GULP1, RANBP3L, APLN, BMP2, GPC5, ABCD3, ADAMTS10, SCG5, SCN1B, CABYR, TSPYL2, ZMAT2, KCNA2, GORAB, PLTP, MOCOS, KLHL42, MOCS3, TRIB3, GABRE, LDLR, MERTK, FSIP2, UGGT2, SLC38A2, KLHL2, STK17B, CALM1, NCOA3, PLCB1, TGFBRAP1, MALL, MFAP4, RHBDD2, PIAS2, SPOCK1, TCAF1, DENND2C, PLIN2, TTN, SCUBE3, SETBP1, SVEP1, GALNT10, DOCK10, SNRPB2, AFF2, CNNM2, CDH11, LDLRAD3, GPS1, SHOX, MCOLN2, NANS, GPR158, SEMA5A, SNED1, PHLDA3, CHRDL2, ABCA1, DYRK1B, CAMK1D, PHKA1, ACTB, NCOR2, ADRM1, TRAPPC9, NNT, ZSCAN9, S100A16, BNC2, FUOM, PPM1K, RDH10, CYP4X1, HOXD1, ITGB5, TSPAN8, CNTFR, IPMK, DPY19L1, PGM2L1, TBC1D32, SHISA3, CCDC110, RNF150, ACSL1, INTS12, DLX3, CREG1, WNK4, TRO, ROMO1, FAM169A, MMS19, UQCRC2, TMEM26, PROSER1, LIPH, TBC1D22B, RRM2B, ATMIN, MAP1LC3B, TOR1AIP1, FAM151B, NEBL, SCN4B, CCDC141, ATRX, HCAR1, C12orf43, EYA2, HIF1A, SLC22A23, UGDH, BCL6, CALCOCO1, CAD, TNNI1, BOC, MFSD1, OXTR, RPS27A, SCARB1, AIDA, TCN2, GPR180, IRX3, HILPDA, ITPR2, STK38, MRAP2, CRIPT, CCL28, LSM2, PDGFD, BEND7, SIK3, ADAMTS14, CACNG4, SERPINB1, IGFBP2, ZNF521, KL, CCNJL, ARHGAP44, CCDC120, LTBP1, CYRIA, MLIP, KIAA1958, CKS1B, BACE2, RNF19A, ANXA7, AK5, ADAMTS3, TMX1, PSD3, CRABP1, CD99L2, ABCA12, RNF144B, ZSCAN29, SQLE, PLAA, GFOD1, PLAAT3, ACLY, TXNDC11, ZNF730, RBIS, MOAP1, PRKG2, TAPBP, NIBAN1, TIMP3, NR1H2, IFI27L2, CD27, H2AZ2, ZNF711, CEBPD, PNRC1, GPR87, SAMD12, GTPBP2, SLC7A10, ABCA5, RGMB, TACC1, ANK3, POP4, NAB1, MMD, PPM1D, GLMP, HUNK, DIPK1C, GATA6, PSMG4, AVIL, UNC5B, SOX2, BROX, CHGB, MMP13, HDAC5, KDM7A, PHLPP1, PPP2R3B, NETO2, COCH, STK38L, FNBP4, GALNT5, SLC39A10, FRMD4B, RASA3, ANKRD13A, CACNA1B, ILDR1, GABRA5, GUCA1A, DRC5, RASD2, ATP8A1, SH3RF1, POSTN, UGT2B7, SGCD, DLEC1, PAX1, EOLA2, FAM174A, TUBB6, PRKAR2B, ABTB2, RHBDD1, GPR173, PPP1R11, SMS, BCAT1, RAB3A, IRX5, RIMKLB, SLC25A22, DNAJC21, PABIR1, GFM2, GTF2F2, E2F5, LPCAT1, PYGM, LTA4H, ARL8B, ANKFN1, FBXL20, CAPN1, TASOR2, IDNK, FAM20A, GSAP, LRRFIP1, ZNF277, SLC20A2, BPIFB1, ACSM5, IMPDH2, ICAM3, LMNA, FICD, TFAP2C, C1orf116, COL27A1, NCR3LG1, RASL12, SMOC1, SLC34A2, DCAF12, SEZ6L2, EPAS1, FBXO32, SLCO5A1, ADAM9, TAGLN2, PRRT2, CNTNAP1, SMPX, SMURF1, REST, MEGF10, ASCC1, POFUT3, VASH1, FBL, GLRB, HTATSF1, CLU, ACTN1, IMPA2, CPNE2, CYP7B1, AMFR, DCBLD2, EPDR1, NIPAL2, ALPK1, PNPO, ZFYVE1, HOXB2, PARD6B, PLPPR1, MBOAT1, AIF1L, APBB3, PLEKHA2, COMMD9, ALDH1A1, ADM, GALNT17, TRMT13, MICALL1, SHF, HIVEP1, DOC2B, DOCK4, ZNF384, TNFRSF10B, ZNF680, CYP24A1, CTNS, POU2AF2, TIAM1, TMEM127, RTN4, PTCH2, ROR1, LIMS1, VHL, AGTR2, ITM2A, NIPSNAP3B, PI4KB, CMTM5, HMCN1, SQSTM1, GBE1, CHLSN, JAK2, PRPF39, MCU, TUBB2B, CKB, KCNH2, RBM48, PTGDS, PRPF3, CP, PTHLH, PSMC2, PSMD6, PPTC7, INTS6L, IFT70A, COG4, THBS2, ZNF514, TTLL7, CLGN, DLK1, SLCO2B1, RAB15, JARID2, B3GALT1, SEC14L2, SOCS2, TMEM65, GNB3, SLC7A1, GTF2H5, RAPGEF6, DNPH1, FAXDC2, STOM, H1-0, VRK2, PCMTD1, UBL3, GLIS2, GPKOW, NPY, NR3C2, TMEM59, FGFR4, DYSF, DES, RRAS, QRICH2, MELTF, NKTR, LIFR, NYNRIN, FUT3, PLEKHG1, PSMD1, ZBTB10, TOB1, ATP5MJ, AHCY, SLC45A4, COL14A1, GMCL1, MAN1A2, PDE3A, DLX2, PIEZO2, NOG, LSAMP, INHBE, STAT3, CDK18, GALE, GALM, MT-ND2, TRPV4, FAXC, FAM43A, PDK2, SERBP1, MAP1LC3B2, ZNF844, PFN2, VPS11, TMBIM1, GNAQ, NFIA, ILDR2, CRYAB, MAMLD1, CTSA, TMEM62, EPHA3, TMTC4, TMEM229B, PIK3R3, GBX2, NDRG4, PSMC1, CDC42EP3, PTPRD, RPL22L1, ZYG11B, ROBO2, TALDO1, PTPRN2, CDC42SE2, FLVCR2, PRKX, TMEM87B, SEMA3C, GLT8D2, PDK4, SOD3, GPR21, BMPR2, PGAM2, VEGFC, ST6GALNAC3, SORT1, ADAMTSL1, MCEE, MEGF9, B4GALNT3, AMER1, WDR26, FADS2, TIAM2, FGF14, SPRING1, CITED1, ZER1, TMEM63C, CD58, CLASP1, EFNB2, RPS15A, SLC14A1, SLC44A2, ATP6V1D, IFFO2, R3HCC1, UBLCP1, ZDHHC1, ZNF385C, MAST4, SEL1L3, CYP39A1, LPCAT3, C9orf72, SLC39A11, COX16, ADPGK, CAB39L, TUB, RPL34, CHIC2, PNPLA3, AP1B1, FUT8, NSFL1C, ZNF430, TOR1A, MAP3K20, TBCA, CDK14, GRIA3, KAT2B, OSTC, MKNK2, FAM120AOS, IFT22, ZNF304, RNF168, FDFT1, NIBAN2, WASF1, RPS21, UGT3A2, CD4, SFRP5, FZD7, SERPINE1, PRELP, ZSWIM6, SUSD1, CYP11A1, ACTR3, MAP2, ITPR1, AP1AR, DPEP1, SLC2A12, GRAMD1C, SERPINA5, FAM168A, UNC13D, TES, ENSA, SLX9, GTPBP8, WSB2, CAV2, NLGN2, TNS1, LDB2, SGPP1, ENPP1, CHD1, MXI1, GAS7, RPS10, HMGA2, COL3A1, CREB3L1, CEBPB, STXBP2, ZMIZ2, SLFN5, ELAPOR1, PDLIM1, NRP1, ACTN4, PEPD, COL9A1, ARHGAP42, CCDC68, PLEKHM3, CCDC126, SLC47A1, RASSF9, ADAMTS15, MYC, ZC3HAV1L, CLCN7, ATP1B3, PEAR1, NPM3, DNAJB9, GAB1, CREBL2, FASN, ZBED5, KCTD3, PRKD1, ATG101, TMEM120B, HPCAL1, SMAD6, PRRX1, LTA, ST6GAL2, KCTD4, MINDY3, NIT1, CORO2B, SESN3, IL20RB, RPL17, OTULIN, PYGB, RASA1, PER2, LUM, CPAP, ART3, SESN1, TCEAL7, ATP6V0D1, IDI1, GLI1, EFS, CD109, SLC15A2, PDS5B, CLYBL, STX12, DCN, GDF15, DDIT4, PLP1, MFN2, RHBDF1, KNSTRN, SPNS1, RPS25, CD99, KRT18, MGRN1, OPHN1, AASS, IL11RA, DISP1, ABHD5, ABCG1, LDLRAP1, PPP1R15A, CITED4, CDHR1, PPARG, GET3, C5AR2, CRTAC1, OTUD1, DHCR24, MYLK4, WFS1, TOX, APOBEC3F, HDAC9, ALOX5AP, TP53I3, MYSM1, ECT2, MCM7, CRYBA2, LIAT1, FIG4, PSMB7, CARHSP1, IFITM3, PLAC9, CYREN, CUL1, HPS3, SH3RF2, ATOSA, GRAMD4, EML3, TRIM45, PRKAB1, SPOCK2, LBR, CRIP2, MYADM, DZIP1L, ANP32A, KCP, RPS6KA2, KLF2, WDR47, JHY, DCPH1, LZIC, CACNG7, FAM20C, SLC20A1, ZNF410, VPS39, VLDLR, COL9A3, AIFM2, SORBS1, ULK1, SYT14, WIPF2, FAM117B, VMA12, QPCT, MLLT11, MXRA5, IDH2, TMEM154, GAB2, ANKH, FBXW7, FAM89A, MID1, RNFT1, NBAS, OBSL1, NUP88, CTNNAL1, TTPAL, PLXND1, TMEM97, VEGFA, GADD45A, DUSP10, ANXA6, PPP2R2B, CD200, SNTB2, PDGFRL, FAM13B, RAB28, STK35, STARD3NL, IQCK, SLC61A1, CSGALNACT2, RCOR2, CD248, NIPSNAP1, C8orf48, ALG3, ATF5, MUCL1, PAPOLA, PHOSPHO1, GRIK2, GPC6, PTMS, SULF2, SGK1, KLF5, SLC25A36, PCOLCE2, HYCC1, IGSF21, PGBD5, RAPGEF2, KLHL24, DDX49, CHST3, ADRA2A, ARHGAP31, PCGF6, PPP4R1, SELENOW, PCP4, RIOK3, DNTTIP1, CMYA5, A4GALT, PYY, SDCBP, ZNF608, DNTTIP2, FOXA2, SFRP1, RTL3, GNAL, C16orf89, FDPS, CPEB2, TFDP2, ATP6V1B2, FOSL2, TBC1D2B, TERF1, SYNJ2BP, SEC61G, PLEKHS1, SOCS4, BCL7A, PIGK, TMEM131L, SEMA6A, GNGT2, RPL24, CTSO, ATP8B1, FBXO28, COPS6, CAPG, IL17B, EAF1, COL6A1, CA9, ZMAT3, NDUFS7, LIX1, EGLN3, CNMD, MKRN1, KCNQ5, ITGB2, RNASEK, SLC36A1, NRCAM, NAA40, FGFR2, TENT5A, LRIG1, IQGAP1, MXD1, MARCKS, WDR44, SCUBE2, TANC1, PPP1R7, SLC25A20, TGFBR3, CLCN5, BMERB1, FAM91A1, RPL15, CLCN4, MNMIP1, ARSI, HAND2, CCPG1, CBX4, HSPA4L, MRPL33, RNF157, CYGB, LRRC8C, SEPTIN4, SLC43A3, GABRG3, RHOB, ATP1A2, C8B, MYL12A, PCDH10, SNAI1, RBPJ, TSPAN33, ITPR3, AACS, SOST, GNB5, P4HA3, ZFHX4, LINGO2, WARS1, SAT1, POGLUT2, ETV6, UBE2D1, CSF1, RNF19B, SLC23A2, DCLK1, KCTD5, RAC2, PRKCE, SLC1A1, ANGPTL1, GPN2, LRIG3, BMP4, ARID5B, PIAS3, TCEAL9, ATP1B1, TRIM8, EFNB1, ZNF385D, RPS24, AGPAT2, SH2D3C, ADH5, GABRG1, TLCD5, ZNF346, ATP2B1, TMEM45A, KIF3C, PDGFRB, PSMC3, MAP3K4, MYO1B, TGFB1, RAP2B, DHRS1, RNF38, GDPD3, ATP10D, TXNRD1, CHAD, SNX29, ERBB3, KIT, FRZB, SYT11, TMEM156, EIF4EBP2, N4BP1, TMEM47, DRC8, TACO1, GTF2IRD2B, GRIA2, NPAS2, HSPA9, ZNF770, UBE2T, SEMA6D, AHR, TMEM145, NBEA, RNF2, WWP2, NOTCH2, TIFA, ZNF618, TEX9, SMO, OSTM1, VSIG10, IQGAP2, FGD6, CTSC, CA2, MSMO1, CCN6, GYS1, KLF7, ST6GAL1, RPL36, NR2F6, PLXNA1, CYP4V2, PRR5L, PLXNA2, ATF1, MTIF2, C1QTNF1, MTMR6, ZC3HAV1, UBR7, TRAK2, ABHD4, BLID, DUSP22, KAT2A, SLC16A4, UBE4A, OCIAD2, PAFAH2, TRAPPC10, CADM2, EPHB1, RAC3, RASSF5, MYLK, SLC29A4, SPX, MBNL3, ZNF32, PDZD2, C12orf57, MYOM2, RNFT2, PLEKHM1, PARVG, COL4A2, SLC9A1, TAPT1, SSRP1, TRIB1, CLCN6, MYO15B, EIF1AD, DDIT4L, MOXD1, PTPN12, FAIM2, UCK1, AP1S3, SLIT2, NACC1, ACBD5, PCOLCE, SLC40A1, BEST1, DENND3, NADSYN1, UBL7, N4BP2, ANGPT2, MAPK13, NUDT4B, MTM1, CST3, PIN1, TRIM33, PPIF, ZNF319, SLC6A6, PIGV, SEMA3E, ADGRB3, NR4A2, CEP70, PPP3CC, PARD3, GSTM2, PMP2, IGFBP7, SLC38A3, STX5, GCLC, OAT, STX11, LIMCH1, CHMP1B, MAPDA, SV2A, BFAR, SLC25A10, MXD4, HTATIP2, GLCE, HDDC2, RITA1, UBE2S, RPF1, PRKG1, EFNA5, PRICKLE2, PPFIBP2, SEPTIN6, MLXIP, TSPAN7, ZNF253, SCML1, FLRT1, AKNAD1, LMO3, FOLR1, CA5B, TBL1X, CLTCL1, IBSP, TGM2, CYP27C1, IGSF9B, PANX3, CLMP, UCHL3, ASAH1, PTAR1, MGLL, NR4A1, PLCD1, B4GALT1, FEM1C, GCLM, PPAT, FMO4, AKIRIN2, TUBB4B, SLC38A9, ACADSB, SPOCK3, TLE5, ZNF793, GPC1, SRPX, DOLK, RNF11, UNC5C, USB1, LRP8, COLEC12, PRICKLE1, TSPAN31, SGPL1, FGFBP2, MBNL2, PTPRZ1, TLR4, GTF2IRD1, MIA, KLHL13, CNTN1, PTGIS, RMND5A, CDH3, SH3BP2, ATL2, GABPB1, ARF6, TET1, TMEM164, RPS7, CPSF4, MAP3K12, DDX5, PEBP1, SCARA3, ANXA1, IRAK3, PLCE1, AXL, SHLD1, TPST2, HAPSTR1, GARIN1A, NBR1, WNT11, TMEM131, MGAT4A, EMID1, DENND5B, CEL, DNER, EIF3E, PDGFC, CLEC3B, CAP2, ZNF860, SLC25A37, CTDSPL, GHR, UROD, PPFIBP1, RBP4, AMD1, MT-ND6, CHMP2A, C1orf50, NID2, NKIRAS2, FYRD1, LRRC15, STARD9, CFAP95, ARHGAP28, TMEM123, PRKCH, SPNS2, TUBGCP4, SLCO2A1, SOCS5, CD55, ATP8B4, MYOF, ACSF2, LAPTM5, NDNF, RNF187, GPC3, ZNF226, HACE1, WFDC1, WIPI2, AGT, STC2, CHMP4C, CHD1L, SNCA, GRIK4, RGL1, HDC, TSPYL4, TRIM38, BRK1, TGFBI, RPS8, HTRA1, LRRC31, EPC2, FOXO3B, PEAK1, CPEB3, CBX5, SCML2, WDR89, PHACTR2, IKZF2, ETV1, HEXIM1, PLS1, GNAZ, NPNT, CMTM7, TF, RNF185, TGFBR1, NTRK3, LPCAT2, MAPRE2, ARMCX1, ST3GAL5, UQCR10, TSC22D3, ST6GALNAC2, MARCHF3, VTCN1, FUCA1, NOTCH1, GLUL, GNG4, SH3BGRL2, ALPK2, SYNPO2, SPICE1, NUAK1, OGN, CYSLTR1, LUC7L, BMP7, MARK4, PROS1, TBC1D1, DSEL, GALNT18, RPS18, THBS3, DNAJA1, SMPD2, NDRG1, HHIP, SLC38A7, ACACA, FAM3C, MFSD2A, ANKRD10, STARD7, SCNN1A, FZD5, PPFIA3, MPPE1, PTPRT, LAMA2, PPP1R12A, GRIK3, TMEM119, SPEG, NLGN3, UST, TTC23, PTPN3, PCGF5, AAR2, FBXO9, PPM1L, BMP2K, KLHDC7A, KCNT2, SPPL2A, RASL11A, NUMB, IL1R1, HIF3A, CCDC82, TCF4, FBXO42, FBXO25, GAS6, INTS3, PIGM, RHBDL2, EMC3, WFDC2, DUSP14, RIMS1, PLXNA4, ARHGEF37, MDGA1, URGCP, FSTL4, EML1, KPNA3, SLC4A7, RASGRF2, CLEC2D, TPP1, SH3BGR, PSMD14, FOLH1, TUBA1C, IKZF5, LINGO1, PON3, SERPING1, GPR63, FBN2, FABP7, MTURN, ITGA10, B3GLCT, IRX6, ADGRL2, TPD52L1, CA12, TMEM117, RLBP1, SLC29A2, WDR45, NKX2-2, PSME3, DIP2B, SESN2, MRPL50, ADAM22, TNFRSF21, C1orf21, GPX7, FLRT3, THYN1, CACNB3, FGFR1, OAF, UPF1, TIPARP, MCL1, ADSS1, GALNT2, UBE2Q1, DLG2, CSNK1D, MYO5C, RTL5, DCTN2, ADGRD1, MT2A, INTS10, NSUN7, POGLUT3, MKX, MAN1C1, ODC1, TRIP11, CENPI, ATP1B2, LLPH, TIMM23, GSTM3, RTL9, MEF2D, TRIO, PIK3CB, RNF10, NDRG3, SERPINB8, PHF19, DNAJC30, RIMBP2, EFNA2, TENT4A, RUBCNL, NECAB3, CLIC4, EBNA1BP2, CD80, RFTN1, MGAT5, COL10A1, CA13, CACHD1, FAM162A, BCKDK, CEP350, EMILIN1, FER1L6, MIDN, CD34, H4C8, STK17A, ZNF865, CMIP, DENND2B, GPNMB, HOXA2, RBM7, EDIL3, LRRC17, APOC1, EDEM1, TP53INP2, CBR4, SRPX2, SNX32, MSTN, PLOD3, TRMT11, CLIP1, SOX5, PRRX2, LRRN3, FRYL, DMAC1, SLC50A1, ATP6V1H, RAPGEF4, ADAM19, MAPK9, OSBPL6, NRK, COL4A1, KCNMA1, THNSL2, SERPINA3, BMPER, TAX1BP1, DLC1, CHRDL1, CDK19, TLE3, MACIR, CYBRD1, H1-10, ITGB3, LGMN, BRMS1, LSM5, ADAMTS12, RUNX2, FOXC2, DPCD, GOT1, CRABP2, PEX26, CNN3, FEZ1, DAAM1, RGS2, KAT6B, IDH1, PRDX1, CAVIN1, TPP2, RASAL2, FERRY3, ITGA9, CTDP1, ZMAT1, STK26, DLG4, ARMCX4, FHIT, ATP2B4, ADAM33, STPG1, CXCL14, KLF9, BAIAP2L1, RPS29, H1-4, AIF1, MFAP2, FZD6, IFI6, MAL2, CAVIN3, ERG, HAUS1, SMAD2, B4GALNT4, DOCK5, AMPD2, ZNF473, SIK1, IKZF4, MEOX2, SNAI2, ZMYND12, USP38, PEX19, DAPK2, ATF7IP, CTSD, WDR48, LAMB2, PDE5A, ZNF177, SIX4, NCOA7, RAP1GAP, INSR, PHLDA1, SMCR8, GPR132, XYLT1, EFHD1, VSTM4, FADS1, ERF, LZTFL1, DSG2, ESYT2, TCEA2, DEPTOR, PIM1, GALNT6, ATXN1, SIRAL1, MAEL, PLEKHG4, GABBR1, IFITM1, CAMK2A, DAB2, ZNF195, RET, PTGFRN, DNAH14, PCYOX1L, SYAP1, NFE2L3, VDR, POLE2, HPF1, MEF2C, REEP2, RCVRN, SH3RF3, WDR41, DMGDH, KLHL30, CYP51A1, FGD3, PLK2, EFHC1, NPC2, RAB43, HSP90AA1, SLC31A2, TCP11L2, NCK2, MYCN, PAX9, UTP4, LUC7L3, PCCA, UBXN2A, JAKMIP2, SLC27A2, ZFP36, LTBP4, ZNRF1, ZNF25, SERGEF, GJB2, GLRX5, TAF4B, ADAMTSL5, HERPUD1, FLACC1, SNRPA1, TMC7, SLPI, NPLOC4, FARP2, ENOX1, TCEAL3, PJA1, PACS1, MYCL, CALB2, PKD1L1, IFT46, LCN2, SULT1C2, TLR6, PIGQ, SC5D, ZNFX1, RORA, PSENEN, KCNN3, PHAX, GABPB2, HSPB8, CADM4, TMEM100, TP53INP1, CD226, EPHB4, PLEKHA1, GNAO1, NAPA, GJA1, RBM24, PTMA, MPND, JMY, NT5E, NME5, RNLS, PARM1, RBPMS, CTDSPL2, MARK2, MTUS1, OVGP1, HSDL2, NAA60, STARD4, RBM8A, CD59, MICAL2, SNX1, ST3GAL1, INPP5K, SERTAD4, STX8, GJC1, MSS51, DKK3, PUS7L, OCA2, MPP3, PKNOX2, THY1, EIF4G3, LGR4, DPRX, ATG13, PPP3CB, RNF182, MEST, FAT4, RND3, SLC7A11, ARL4C, TFRC, CPXM2, FAM135A, PRR13, CSNK2A2, RAB31, SPINT1, CSGALNACT1, ZFAND5, ROBO1, NAXD, SULF1, LAMC3, PAWR, CACNB2, CDIN1, ZBTB38, BEX1, MRPL14, NRP2, SCD5, CPT1C, ALKBH5, CCNE2, OSBPL10, PCBP3, DNM1, PHTF1, TOE1, EIF5, PRTG, SAMD5, C5orf15, STON1-GTF2A1L, ARPC3, UHMK1, MAGI2, RGCC, UCHL1, LRP4, POU3F1, OTOS, PLXNB2, SPATA18, GDF10, ASB6, TP53I11, SULT1C4, CSTB, BIN3, RIN3, PUDP, RNF6, THSD7A, AEN, ACTC1, GNG11, FBXL18, LAMB1, TCEAL5, KIF13B, PROX1, SLC7A2, EPHB3, TFF2, CHSY1, IFT38, PEG10, ERG28, CDH19, SOCS6, ZMAT4, TAS2R4, CKS2, TBCC, MASP1, SYT17, RFX3, PPM1E, PALLD, NDUFAF1, BMP8A, C18orf54, LEF1, ENC1, NDRG2, RCAN1, NEDD9, ATP7B, LMTK2, C1GALT1, SERPINI1, TM7SF2, WIF1, INSIG2, SGMS2, NRN1, TSPAN4, ATG14, BCKDHA, TGFA, ZNF493, SLC25A4, TUBA8, EMP1, POLB, CDYL, PSTPIP2, AMOT, KLHDC10, RTTN, PTPRM, LCMT2, NIPAL3, ZFYVE26, PDE11A, CCND3, BMF, LTBP3, RRAGD, CFLAR, RPL10A, MPZL2, ORM1, CEACAM1, IGF1R, CACNA1C, TMED4, SCUBE1, SIK2, PAX6, SS18, BTG1, ZNF141, TGFB1I1, MDFI, SDSL, EBF1, PRKCA, CD209, SALL1, METAP2, PAPSS2, SPPL3, MAGEH1, KLF13, AHCYL1, RANBP9, STARD10, TMEM25, AEBP1, VCAN, CTSZ, RHPN2, CD81, EPYC, PSD2, BEX3, UTP25, ELL2, MGST2, STAC, IGLON5, AKAP6, CLDN1, CD86, TAF9B, SLC26A2, PAG1, SP7, GABRP, PXDN, DNAI3, CD28, APLP1, SHLD2, PIP4K2A, EFNA1, TIGAR, ZFTRAF1, EAF2, AFF3, DLGAP4, CARMIL1, IHH, KCTD11, ZBTB16, SCRN3, RCC2, NHSL3, RTKN, MARCHF5, SOSTDC1, BCL2L1, ZNF678, DDX1, GRB10, RMND5B, LSM7, EDA2R, PDE7B, SLC24A2, TSC22D1, CDON, EEF1AKMT3, HMGCS1, ATF6, VAC14, COLGALT2, CPNE8, KIAA1549, SELENBP1, SFT2D2, HDAC6, SERPINI2, PRKCQ, HOMER2, LSS, FCER1G, PARN, SCN9A, HS6ST1, NAAA, ISYNA1, GPRC5B, TM7SF3, REEP3, RNF130, SLC17A9, NMUR1, LONRF2, KPNA2, ANO5, SLC25A1, RAPH1, MEGF8, HABP2, CRK, ITGB8, RAB21, USP53, SNAPC1, SLC44A1, P2RY2, VAV3, TMTC1, FKBP11, TNIK, PC, MCOLN1, TRPA1, SERPINA1, SNX30, CPEB4, BAMBI, ZNF808, SYNM, SLC9A9, RRAGC, OGDH, ITGA11, KCNS3, AVPI1, KMT2C

Column: mmc2.xlsx-Fig_1_intensity_values-Unnamed_4
Caption: results were obtained in n = 3 independent experiments. See also Figure S1 and **Table S1**  Table S1. Transcriptome analysis details, related to Figures 1 and 6
Genes (176): PPARG, SERPINE1, BMP2, CYP51A1, PRKAR2B, PTHLH, HSPA9, ACAT2, PDPK1, ALPL, PKDCC, TLR4, PANX3, MEF2C, MSMO1, EGLN3, LTBP3, IHH, HTRA1, ANXA6, ADM, FRZB, HMGA2, SMOC1, PRKCE, RASD1, CEBPB, TGFA, TF, TMEM119, PRKAB1, GLI1, MRAS, NOG, TIMP3, CSNK2A2, MMP13, LRP4, FZD5, BCL2L1, TGFBR1, FGFR1, CSF1, JAK2, SATB2, RUNX2, FZD1, GSK3B, TCF4, DLX5, DDIT4, ACVRL1, SMAD2, SOX2, MAPK9, LEF1, GLIS2, MSTN, VDR, SOST, PIK3CB, VEGFA, DCN, VHL, VEGFC, FZD7, FGF2, WIF1, BMPR2, FDPS, SOCS5, IL1RAPL1, IDI1, RARB, PRRX2, SOCS4, DHCR7, KRAS, CAMK2A, PTCH2, RACK1, FZD2, EFNB2, MAPK13, MKNK2, GREM1, MAP2K1, RANBP3L, BMP4, NOTCH1, ACTN4, PRKCH, SIK3, NBR1, MMP2, NPNT, PRKG2, SOCS6, SOSTDC1, ADAMTS12, HSP90AA1, HDAC5, MEF2D, SP7, CITED1, SOX5, RRAS, LBR, COL10A1, MDM2, CYP24A1, CAMK1D, SOS1, MMP16, GAS7, BMP8A, IGFBP7, PPP3CB, RASD2, ACTC1, SMURF1, LSS, SC5D, SMAD6, FOSL2, SAT1, MATN1, RAP1B, ANKH, HAND2, BMP6, LIMD1, SQLE, CNMD, IGF1R, RBP4, RASA1, DHCR24, TGFB1, TOB1, EPAS1, SMO, PRKD1, MKX, PRKCA, IGFBP2, SMAD3, PDGFC, SOCS2, PTCH1, DDX5, BMP7, GJA1, ACTN1, SNAI2, PIK3R3, ZBTB16, PPP3CC, MET, HMGCS1, CD200, RBPJ, ACTB, PRKCQ, AHR, RAP2B, IL1R1, WNT11, FZD6, FDFT1, TM7SF2, NRP1, GRB10, HIF1A, HSD17B7, STAT3

Column: mmc2.xlsx-Fig_6D_UPR_genes-Unnamed_7
Caption: results were obtained in n = 3 independent experiments. See also Figure S1 and **Table S1**  Table S1. Transcriptome analysis details, related to Figures 1 and 6
Genes (29): ABCB1, HSP90B1, CRELD2, EDEM2, VCP, PDIA6, HAO1, DERL2, LEPROTL1, XBP1, EDEM1, PEX11A, HYOU1, DERL3, HSPA9, CANX, EDEM3, SEL1L, DNAJC3, STEAP1, FADS3, DERL1, PDIA4, ERO1A, PDIA3, SYVN1, MANF, DDIT3, HERPUD1
